Paper: PMC9932580
Source: Rummagene, which extracts columns of genes from supplementary tables. Genes are given as human symbols even where the study used another organism, and not in the table's order.

Column: ccr-22-1587_supplementary_table_s3_suppts3.docx-0-Gene; ccr-22-1587_supplementary_table_s4_suppts4.docx-0-Gene
Caption: Supplementary Table 3 shows associations between the genes in ER signaling signature and pCR  Click here for additional data file
Genes (27): ADCY9, ADD1, ANXA9, BORCS7, CDCA8, DDX39A, DNAJC12, EIF3B, ELOVL2, ESR1, HEMK1, IFT140, ITPR1, MAPT, NAT1, PFDN2, PGR, PTGER3, SCUBE2, SERBP1, SHMT2, SYTL4, TBC1D9, TCEAL1, TFF1, TLE3, WDR77
